Gene lists read by software from the paper's tables and supplementary files (Rummagene). Names were converted to human gene symbols, whatever the organism studied; row order is not kept.

Genes (6): PAX4, HNF4A, GCK, ABCC8, KLF11, NEUROG3
Column: JDI-12-501-s001.doc-2-Gene
Caption: the Chinese Diabetes Society from 2013 to 2016 were recruited from 35 hospitals (Table **S1**)  Table S1 | List of participating centers. Table S2 | Clinical characteristic of probands. Table S3 | Prediction scores from SIFT, PolyPhen‐2, Protein Variation Effect Analyzer and combined annotation‐dependent depletion for the novel mutations. Table S4 | Clinical features of maturity‐onset diabetes of the young 2 stratified by the median of ∆2‐h glucose. Table S5 | Clinical features of maturity‐onset diabetes of the young 2 patients treated with oral hypoglycemic agents and diet alone. Table S6 | The clinical data of other maturity‐onset diabetes of the young mutations patients. Figure S1 | Flow chart of the procedures for screening of maturity‐onset diabetes of the young mutations. Figure S2 | Pedigrees of families with identified or suspected genetic causes of maturity‐onset diabetes of the young  Click here for additional data file

Paper: PMC8015824
